Paper: PMC6892744 (part 1 of 2)
Gene lists read by software from the paper's tables and supplementary files (Rummagene). Names were converted to human gene symbols, whatever the organism studied; row order is not kept.

Column: 41436_2019_585_MOESM3_ESM.xlsx-SysID_ID_gene_list_06112018-external_gene_name
Caption: levels compared with controls (log2 fold changes p.[Arg368Cys]: −0.83; p.[Arg342Cys]: −0.02; p.[Glu336Gln]: −0.2) (Table **S2**)  Supplementary TableS2
Genes (2134): A2ML1, AACS, AARS1, AARS2, AASS, ABAT, ABCA13, ABCA2, ABCA5, ABCC8, ABCC9, ABCD1, ABCD4, ABHD5, ABHD6, ABI2, ABL1, ACACA, ACACB, ACAD9, ACADS, ACADSB, ACAT1, ACBD5, ACBD6, ACER3, ACO2, ACOX1, ACOX2, ACP5, ACSF3, ACSL4, ACTB, ACTG1, ACTL6A, ACTL6B, ACVR1, ACY1, ACY3, ADAM22, ADAM28, ADAM33, ADAR, ADAT3, ADCY5, ADD3, ADGRG1, ADGRG2, ADGRL1, ADIPOR1, ADK, ADNP, ADPRS, ADRA2B, ADSL, AFF2, AFF3, AFF4, AFG2A, AFG3L2, AGA, AGAP1, AGBL2, AGK, AGMO, AGO1, AGPAT2, AGPS, AGTPBP1, AGTR2, AHCY, AHDC1, AHI1, AHSG, AIFM1, AIMP1, AIMP2, AK1, AKAP6, AKT3, ALDH18A1, ALDH1A3, ALDH3A2, ALDH4A1, ALDH5A1, ALDH6A1, ALDH7A1, ALDOA, ALG1, ALG11, ALG12, ALG13, ALG14, ALG2, ALG3, ALG6, ALG8, ALG9, ALMS1, ALPK1, ALS2, AMER2, AMHR2, AMMECR1, AMPD2, AMT, AMZ2, ANAPC2, ANK2, ANK3, ANKH, ANKHD1, ANKLE2, ANKRD11, ANO10, ANO5, AP1S1, AP1S2, AP3B1, AP3B2, AP3S2, AP4B1, AP4E1, AP4M1, AP4S1, APC2, APP, APPL2, APTX, AQP4, ARCN1, AREL1, ARFGEF2, ARFGEF3, ARG1, ARHGAP15, ARHGAP21, ARHGAP31, ARHGAP32, ARHGAP33, ARHGEF2, ARHGEF6, ARHGEF9, ARID1A, ARID1B, ARID2, ARIH1, ARL13B, ARL14EP, ARL6, ARL6IP1, ARMC9, ARSA, ARSL, ARV1, ARX, ASAH1, ASCC1, ASCC3, ASCL1, ASH1L, ASH2L, ASL, ASNS, ASPA, ASPM, ASS1, ASTN1, ASTN2, ASXL1, ASXL2, ASXL3, ATAD1, ATAD3A, ATCAY, ATF7IP, ATG5, ATIC, ATM, ATN1, ATOH1, ATP10D, ATP13A1, ATP1A2, ATP1A3, ATP1B1, ATP2A1, ATP2A2, ATP2B3, ATP2C2, ATP5F1D, ATP6AP2, ATP6V0A2, ATP6V1B2, ATP7A, ATP8A2, ATPAF2, ATR, ATRN, ATRX, AUH, AUTS2, AVPR2, B3GALNT2, B3GLCT, B4GALNT1, B4GALT1, B4GALT7, B4GAT1, B9D2, BAZ1A, BBIP1, BBS1, BBS10, BBS12, BBS2, BBS4, BBS5, BBS7, BBS9, BCAP31, BCAS3, BCHE, BCKDHA, BCKDHB, BCKDK, BCL11A, BCL11B, BCOR, BCORL1, BCS1L, BDH1, BDNF, BLM, BLTP1, BMP4, BOD1, BOLA3, BPIFB6, BPTF, BRAF, BRAT1, BRD3, BRD4, BRF1, BRPF1, BRSK2, BRWD1, BRWD3, BSCL2, BSN, BTD, BTF3, BTN1A1, BTN2A2, BTN3A2, BUB1B, C12orf57, C16orf90, C1QBP, C22orf31, C2CD3, C9orf72, CA2, CA5A, CA8, CACNA1A, CACNA1C, CACNA1D, CACNA1E, CACNA1G, CACNA1H, CACNA2D1, CACNA2D2, CACNA2D3, CACNB2, CACNG2, CACNG7, CAD, CADPS, CADPS2, CAMK2A, CAMK2B, CAMK2G, CAMK4, CAMTA1, CAPN10, CAPN12, CAPN3, CAPN9, CAPS, CAPS2, CARNMT1, CARS2, CASK, CASP2, CBL, CBS, CBX4, CC2D1A, CC2D2A, CCAR2, CCBE1, CCDC174, CCDC186, CCDC22, CCDC78, CCDC82, CCDC88A, CCDC88C, CCNA2, CCND2, CCNH, CCNK, CCNL2, CCNT2, CD163L1, CD96, CDC42, CDC42BPB, CDC45, CDC6, CDH11, CDH15, CDH4, CDK10, CDK13, CDK16, CDK5, CDK5R1, CDK5RAP2, CDK6, CDK9, CDKL5, CDKN2AIP, CDON, CELSR2, CENPE, CENPF, CEP104, CEP120, CEP131, CEP135, CEP152, CEP19, CEP290, CEP41, CEP55, CEP57, CEP63, CEP76, CEP83, CEP85, CEP89, CEP97, CERT1, CFAP418, CFAP44, CHAF1B, CHAMP1, CHD1L, CHD2, CHD3, CHD4, CHD5, CHD7, CHD8, CHKB, CHL1, CHMP1A, CHMP2A, CHP1, CHRNA4, CHRNA7, CHRNB2, CHST5, CIC, CINP, CIP2A, CIT, CKAP2L, CKAP5, CLCN4, CLHC1, CLIC2, CLIP1, CLMN, CLN3, CLN5, CLN6, CLN8, CLP1, CLPB, CLPTM1, CLSTN2, CLTC, CNKSR1, CNKSR2, CNNM2, CNOT3, CNOT4, CNPY3, CNTN3, CNTN4, CNTN5, CNTNAP1, CNTNAP2, CNTNAP4, COA3, COA7, COA8, COG1, COG4, COG5, COG6, COG7, COG8, COL18A1, COL27A1, COL3A1, COL4A1, COL4A2, COLEC11, COQ2, COQ4, COQ5, COQ8A, COQ9, COX10, COX14, COX15, COX20, COX5A, COX6B1, COX7B, COX8A, CPAP, CPE, CPLANE1, CPLX1, CPNE6, CPS1, CPT1A, CRADD, CRB2, CRBN, CREBBP, CRIPT, CRIPTO, CRLF1, CRPPA, CRYL1, CSNK2A1, CSPP1, CSTB, CSTF2T, CTBP1, CTC1, CTCF, CTDP1, CTNNA2, CTNNB1, CTNND1, CTNND2, CTSA, CTSD, CTTNBP2, CTU2, CUL3, CUL4B, CUX1, CUX2, CWF19L1, CX3CR1, CYB5R3, CYFIP1, CYFIP2, CYP27A1, CYP2U1, D2HGDH, DAG1, DARS1, DARS2, DBT, DCAF17, DCC, DCHS1, DCPS, DCTN2, DCTN5, DCX, DDC, DDHD2, DDOST, DDX11, DDX3X, DDX50, DDX59, DEAF1, DENND2A, DENND5A, DEPDC5, DGKZ, DHCR24, DHCR7, DHDDS, DHFR, DHRS3, DHTKD1, DHX30, DHX37, DIAPH1, DIAPH2, DIP2A, DIP2B, DIP2C, DISP1, DISP3, DKC1, DLAT, DLC1, DLD, DLG2, DLG3, DLG4, DLGAP1, DLL1, DLL4, DLX6, DMBT1, DMBX1, DMD, DMKN, DMPK, DMXL2, DNA2, DNAH3, DNAJC12, DNAJC19, DNAJC6, DNHD1, DNM1, DNM1L, DNM3, DNMT3A, DNMT3B, DOCK3, DOCK6, DOCK7, DOCK8, DOLK, DONSON, DOP1A, DPAGT1, DPF2, DPH1, DPM1, DPM2, DPM3, DPP6, DPYD, DPYSL2, DPYSL3, DRP2, DSCAM, DST, DUOX1, DVL2, DYM, DYNC1H1, DYRK1A, DYRK4, EARS2, EBF3, EBP, ECHS1, ECI1, ECM2, EDC3, EED, EEF1A2, EEF1B2, EEF1D, EFCAB5, EFNB2, EFTUD2, EGR1, EHMT1, EI24, EIF2AK3, EIF2S3, EIF4A2, EIF4G1, ELAC2, ELMO2, ELOVL4, ELP2, EMC1, EMC8, EMG1, EML1, EML3, EMX2, ENO2, ENTPD1, EOGT, EP300, EPB41L1, EPB41L4A, EPG5, EPHB2, EPHB6, EPRS1, ERCC1, ERCC2, ERCC3, ERCC4, ERCC5, ERCC6, ERCC6L2, ERCC8, ERF, ERLIN2, ERMARD, ESCO2, ETHE1, EXOC3L2, EXOSC2, EXOSC3, EXOSC5, EXOSC8, EXOSC9, EXT2, EXTL3, EZH2, EZR, FA2H, FAAH2, FAM120AOS, FAM177A1, FAM20C, FAM222A, FAM234B, FAM8A1, FAM91A1, FANCA, FANCB, FANCC, FANCD2, FANCE, FANCF, FANCG, FANCL, FANCM, FAR1, FARS2, FARSB, FASN, FASTKD2, FAT4, FBXL4, FBXO10, FBXO11, FBXO28, FBXO31, FBXO47, FCRL6, FDFT1, FDPS, FDXR, FERRY3, FEZF2, FGD1, FGF12, FGF14, FGFR1, FGFR2, FGFR3, FH, FHIP2A, FIBP, FIG4, FKRP, FKTN, FLG, FLNA, FLVCR1, FLVCR2, FMN2, FMO4, FMOD, FMR1, FNDC3A, FOLR1, FOXG1, FOXP1, FOXP2, FOXR2, FOXRED1, FRAS1, FREM2, FREM3, FRMD4A, FRMPD4, FRRS1L, FRY, FSCN1, FTO, FTSJ1, FUCA1, FUT8, FXR1, FYRD1, FZD3, G6PD, GABBR2, GABRA1, GABRA2, GABRA3, GABRB1, GABRB2, GABRB3, GABRG2, GAD1, GALC, GALE, GALNT18, GALNT2, GALT, GAMT, GAN, GARNL3, GATAD2B, GATM, GBA2, GCC2, GCDH, GCH1, GCN1, GCSH, GDI1, GEMIN4, GEMIN7, GFAP, GFER, GFM1, GFPT2, GGN, GIGYF1, GIGYF2, GIMAP8, GJA1, GJC2, GK, GLB1, GLDC, GLI2, GLI3, GLRA1, GLRA2, GLS, GLUL, GLYCTK, GM2A, GMNN, GMPPA, GMPPB, GNAI1, GNAI2, GNAO1, GNAQ, GNAS, GNB1, GNB5, GNE, GNPAT, GNPTAB, GNPTG, GNS, GOLGA2, GON4L, GPAA1, GPC3, GPHN, GPI, GPM6A, GPR139, GPR37, GPR52, GPS1, GPSM2, GPT2, GRAMD1B, GRIA1, GRIA2, GRIA3, GRIA4, GRID2, GRIK2, GRIK4, GRIN1, GRIN2A, GRIN2B, GRIN2D, GRM1, GRM7, GSPT2, GSS, GTF2E2, GTF2H5, GTF3C1, GTF3C3, GTPBP2, GTPBP3, GUCY2D, GUF1, GUSB, H1-2, H1-4, H3-3A, H3-4, H4C2, H4C3, HACE1, HACL1, HAX1, HCCS, HCFC1, HCN1, HCN2, HCN4, HCRT, HDAC1, HDAC3, HDAC4, HDAC6, HDAC8, HECW2, HELZ, HEMK1, HEPACAM, HERC1, HERC2, HESX1, HEXA, HEXB, HGSNAT, HHAT, HIBCH, HID1, HIKESHI, HIRA, HIVEP2, HIVEP3, HK1, HLCS, HMCN2, HMG20A, HMGB3, HMGCL, HMGCLL1, HNF1B, HNMT, HNRNPH1, HNRNPH2, HNRNPK, HNRNPL, HNRNPR, HNRNPU, HOXA1, HPD, HPRT1, HRAS, HSD17B10, HSD17B4, HSPD1, HSPG2, HTR2A, HTR7, HTRA2, HTT, HUWE1, HYCC1, HYLS1, IARS1, IBA57, ICE2, IDH2, IDH3A, IDS, IDUA, IER3IP1, IFIH1, IFT172, IFT27, IFT57, IGBP1, IGF1, IGFBP4, IKBKG, IL1R2, IL1RAPL1, ILF2, ILF3, IMMP2L, IMPA1, INA, INIP, INO80, INPP4A, INPP5E, INPP5K, INTS1, INTS13, INTS8, INTU, IQSEC2, IRF2BPL, IRX5, ISCA1, ISCA2, ITCH, ITGA11, ITGA7, ITGAV, ITIH6, ITPA, ITPR1, ITSN1, IVD, JAG1, JAM3, KALRN, KANK1, KANSL1, KARS1, KAT6A, KAT6B, KATNAL2, KATNB1, KATNIP, KCNA1, KCNA2, KCNA4, KCNB1, KCNC1, KCNC3, KCND3, KCNH1, KCNJ10, KCNJ11, KCNJ6, KCNK4, KCNK6, KCNK9, KCNMA1, KCNQ2, KCNQ3, KCNQ5, KCNT1, KCNT2, KCNV1, KCTD18, KCTD3, KCTD7, KDM1A, KDM5A, KDM5B, KDM5C, KDM6A, KDM6B, KIAA0232, KIAA0586, KIAA0753, KIDINS220, KIF11, KIF14, KIF15, KIF16B, KIF1A, KIF23, KIF26A, KIF2A, KIF4A, KIF5C, KIF7, KIFBP, KIRREL3, KLHL15, KLHL24, KLHL27, KLHL33, KLHL40, KLHL7, KMT2A, KMT2B, KMT2C, KMT2D, KMT2E, KMT5B, KNL1, KPNA7, KPTN, KRABD4, KRAS, KY, L1CAM, L2HGDH, LAGE3, LAMA1, LAMA2, LAMA5, LAMB1, LAMC1, LAMC3, LAMP2, LARGE1, LARP7, LARS2, LAS1L, LDB3, LENG8, LGI3, LGI4, LIAS, LIG4, LINGO1, LINS1, LIPT2, LMAN2L, LMNB2, LMTK3, LNPK, LONP1, LPIN3, LRCH3, LRFN5, LRP1, LRP1B, LRP2, LRPPRC, LRRC7, LRRIQ3, LRRK1, LTN1, LYRM7, LYST, LZTFL1, LZTR1, MAB21L1, MAB21L2, MADD, MAF, MAG, MAGEA11, MAGED2, MAGEL2, MAGI2, MAGT1, MAMDC2, MAN1B1, MAN2B1, MAN2B2, MANBA, MAOA, MAP1B, MAP2, MAP2K1, MAP2K2, MAP3K20, MAP3K7, MAP4K4, MAPK1, MAPK10, MAPK8, MASP1, MAST1, MAT1A, MATN4, MBD5, MBNL3, MBOAT7, MBTPS2, MCCC1, MCCC2, MCEE, MCM3AP, MCOLN1, MCPH1, MCTP2, MDGA2, MDH2, MDM2, MECP2, MECR, MED12, MED13, MED13L, MED17, MED23, MED25, MEF2C, MEGF8, MEGF9, MEIS2, MELK, METTL23, METTL4, METTL5, MFF, MFRP, MFSD11, MFSD2A, MFSD8, MGAT2, MGME1, MIB1, MICOS13, MICU1, MICU2, MID1, MID2, MIPEP, MKKS, MKS1, MLC1, MLYCD, MMAA, MMAB, MMACHC, MMADHC, MMUT, MN1, MOCS1, MOCS2, MOGS, MPDU1, MPDZ, MPHOSPH8, MPI, MPLKIP, MPV17, MROH5, MRPL10, MRPL3, MRPS22, MRPS34, MRPS35, MRTFB, MSL3, MSMO1, MSS51, MSTO1, MT-ATP6, MT-CO1, MT-CO2, MT-CO3, MT-ND5, MTDH, MTF1, MTFMT, MTHFR, MTHFS, MTIF2, MTMR9, MTO1, MTOR, MTR, MTRFR, MTRR, MTSS2, MUC3A, MVK, MXRA8, MYCN, MYH10, MYH13, MYO18B, MYO1A, MYO1H, MYO5A, MYOCD, MYT1L, NAA10, NAA15, NAA35, NACC1, NAGA, NAGLU, NAGS, NALCN, NANS, NAPB, NAPRT, NARS2, NAT10, NAXE, NBEA, NBN, NCAPD2, NCAPD3, NCAPH, NCKAP1, NCKAP5, NCOR1, NDE1, NDP, NDST1, NDUFA1, NDUFA10, NDUFA11, NDUFA12, NDUFA2, NDUFA9, NDUFAF1, NDUFAF2, NDUFAF3, NDUFAF4, NDUFAF5, NDUFB11, NDUFB3, NDUFB8, NDUFB9, NDUFS1, NDUFS2, NDUFS3, NDUFS4, NDUFS6, NDUFS7, NDUFS8, NDUFV1, NDUFV2, NEB, NECAP1, NECAP2, NECTIN1, NEDD4L, NEMF, NEO1, NEU1, NEURL4, NEUROD2, NEXMIF, NF1, NFASC, NFIA, NFIB, NFIX, NFU1, NFXL1, NGFR, NGLY1, NHLRC2, NHS, NID1, NIN, NIPBL, NKX2-1, NKX6-2, NLGN2, NLGN3, NLGN4X, NLGN4Y, NLRP3, NLRP4, NMNAT2, NONO, NOTCH1, NPC1, NPC2, NPHP1, NPRL2, NPRL3, NR1I3, NR2F1, NR3C2, NR4A2, NRAS, NRG3, NRXN1, NRXN2, NRXN3, NSD1, NSD2, NSDHL, NSMCE3, NSUN2, NT5C2, NTN1, NTNG1, NTNG2, NTRK1, NTRK2, NUAK1, NUBPL, NUDT2, NUP107, NUP62, NUS1, OAT, OBSCN, OCLN, OCM2, OCRL, OFD1, OGDHL, OGT, OPHN1, OR2A12, ORC1, OTC, OTUD5, OTUD6B, OTUD7A, OTX2, P4HA3, PACS1, PACS2, PAFAH1B1, PAH, PAK3, PANK2, PARD3B, PARP1, PARS2, PAX1, PAX5, PAX6, PAX7, PAX8, PC, PCBP1, PCCA, PCCB, PCDH12, PCDH19, PCDHA13, PCDHB4, PCDHGA10, PCGF2, PCLO, PCNT, PCOLCE, PDCD1, PDE10A, PDE4D, PDE4DIP, PDE6D, PDHA1, PDHX, PDP1, PDPR, PDSS1, PDSS2, PECR, PEPD, PET100, PET117, PEX1, PEX10, PEX11B, PEX12, PEX13, PEX14, PEX16, PEX19, PEX2, PEX26, PEX3, PEX5, PEX6, PEX7, PGA5, PGAM5, PGAP1, PGAP2, PGAP3, PGK1, PGM1, PGM3, PHACTR1, PHF2, PHF21A, PHF6, PHF8, PHGDH, PHIP, PHLPP1, PIANP, PIDD1, PIEZO2, PIGA, PIGC, PIGG, PIGH, PIGL, PIGM, PIGN, PIGO, PIGP, PIGS, PIGT, PIGV, PIGW, PIGY, PIK3C3, PIK3CA, PIK3R1, PIK3R2, PIP5K1A, PITX3, PIWIL1, PLA2G6, PLAA, PLCB1, PLCB3, PLCD1, PLCH2, PLEKHG2, PLIN1, PLK2, PLK4, PLOD3, PLP1, PLPBP, PLPPR4, PLXNB1, PMM2, PMPCA, PMPCB, PNKP, PNP, PNPO, PNPT1, POC1A, POFUT1, POGZ, POLA1, POLG, POLR1C, POLR3A, POLR3B, POLRMT, POMGNT1, POMGNT2, POMK, POMT1, POMT2, POR, PORCN, POU1F1, POU3F2, POU3F3, PPFIA1, PPFIBP1, PPM1D, PPOX, PPP1CB, PPP1R15B, PPP1R21, PPP1R35, PPP2R1A, PPP2R5B, PPP2R5C, PPP2R5D, PPP3CA, PPRC1, PPT1, PQBP1, PREP, PREPL, PRICKLE1, PRICKLE2, PRIMA1, PRKAR2B, PRKCG, PRKD1, PRKN, PRKRA, PRMT7, PRMT9, PROCA1, PRODH, PROX2, PRPS1, PRR12, PRRT2, PRRX1, PRSS12, PRUNE1, PSAP, PSMA7, PSMD12, PSPH, PTCH1, PTCHD1, PTDSS1, PTEN, PTF1A, PTH2R, PTK7, PTPN11, PTPN23, PTPN4, PTPRK, PTPRT, PTRH2, PTRHD1, PTS, PUF60, PUM1, PUM2, PURA, PUS1, PUS3, PUS7, PYCR1, PYCR2, QDPR, QRFPR, QRICH1, QRSL1, RAB11A, RAB11B, RAB18, RAB23, RAB27A, RAB2A, RAB39B, RAB3GAP1, RAB3GAP2, RAB40AL, RABGGTA, RABL6, RAC1, RAC3, RAD21, RAD21L1, RAD50, RAF1, RAI1, RALGAPA1, RALGDS, RANBP2, RAPGEF1, RARB, RARS1, RARS2, RBBP8, RBFOX1, RBM10, RBM28, RBMS3, RBMX, RBPJ, RCAN1, RCBTB1, RDH11, RELN, RERE, RFT1, RGL1, RGMA, RGR, RGS6, RGS7, RHOBTB2, RILPL2, RIMS1, RIN2, RIPPLY1, RIT1, RLIM, RMND1, RMP64, RNASEH2A, RNASEH2B, RNASEH2C, RNASET2, RNF113A, RNF125, RNF135, RNF168, RNF38, RNF5, RNFT2, RO60, ROCK2, ROGDI, RORA, RORB, ROS1, RPGRIP1L, RPH3A, RPIA, RPL10, RPLP1, RPS23, RPS6KA3, RRM2B, RSPRY1, RTEL1, RTN4IP1, RTTN, RUBCN, RUSC2, RXRB, RXYLT1, RYR2, RYR3, SACS, SALL1, SAMD9, SAMHD1, SAR1B, SASS6, SATB2, SBDS, SBF1, SC5D, SCAPER, SCG2, SCGN, SCHIP1, SCN10A, SCN1A, SCN1B, SCN2A, SCN3A, SCN8A, SCO1, SCO2, SCP2, SCUBE2, SCYL1, SDCCAG8, SDHA, SDHAF1, SDHB, SDK2, SEC16A, SEC23IP, SEC24D, SEC61A1, SEMA3E, SEMA6B, SEPSECS, SERAC1, SET, SETBP1, SETD1A, SETD1B, SETD2, SETD5, SF1, SFXN4, SGCE, SGMS1, SGPL1, SGSH, SGSM3, SHANK1, SHANK2, SHANK3, SHH, SHOC2, SHROOM4, SIAH1, SIK1, SIL1, SIN3A, SIRT2, SIX3, SIX4, SKA1, SKI, SKIDA1, SLAIN1, SLC12A2, SLC12A5, SLC12A6, SLC13A5, SLC16A2, SLC17A5, SLC18A2, SLC19A3, SLC1A1, SLC1A2, SLC1A4, SLC25A1, SLC25A12, SLC25A15, SLC25A16, SLC25A19, SLC25A20, SLC25A22, SLC25A23, SLC25A24, SLC25A26, SLC25A39, SLC25A4, SLC25A42, SLC25A46, SLC2A1, SLC30A5, SLC30A9, SLC31A1, SLC33A1, SLC35A1, SLC35A2, SLC35A3, SLC35C1, SLC39A14, SLC39A6, SLC39A8, SLC44A1, SLC45A1, SLC46A1, SLC4A4, SLC5A7, SLC6A1, SLC6A17, SLC6A3, SLC6A8, SLC6A9, SLC7A10, SLC7A7, SLC9A1, SLC9A6, SLC9A7, SLCO1C1, SLITRK5, SLK, SMAD4, SMAD6, SMARCA1, SMARCA2, SMARCA4, SMARCB1, SMARCC2, SMARCE1, SMC1A, SMC3, SMG9, SMOC1, SMPD1, SMS, SMURF2, SMYD5, SNAP25, SNAP29, SNAPIN, SNIP1, SNRPB, SNTG1, SNX14, SNX27, SNX3, SOBP, SON, SOS1, SOS2, SOX10, SOX11, SOX2, SOX3, SOX4, SOX5, SP2, SPAG17, SPART, SPAST, SPATA13, SPDL1, SPECC1L, SPG11, SPOCK1, SPOUT1, SPR, SPRED1, SPTAN1, SPTBN2, SPTBN4, SQSTM1, SRCAP, SRD5A3, SRGAP3, SRP54, SRPX2, SSR4, SSTR1, ST3GAL3, ST3GAL5, ST7, STAG1, STAG2, STAMBP, STARD9, STIL, STIM1, STK32C, STRA6, STRADA, STT3A, STT3B, STX1A, STX1B, STX3, STXBP1, STXBP5, STYXL1, SUCLA2, SUCLG1, SUFU, SUMF1, SUMF2, SUOX, SURF1, SV2A, SV2C, SVEP1, SVIL, SYCN, SYDE2, SYN1, SYNCRIP, SYNE1, SYNGAP1, SYNJ1, SYNRG, SYP, SYT1, SYT14, SYT15, SZT2, TAB2, TACO1, TADA1, TAF1, TAF13, TAF1L, TAF2, TAF6, TANC2, TANGO2, TAOK1, TAT, TBC1D20, TBC1D23, TBC1D24, TBC1D7, TBC1D8, TBCD, TBCE, TBCK, TBL1XR1, TBP, TBR1, TBX2, TBX6, TCF12, TCF20, TCF4, TCF7L2, TCN2, TCTN1, TCTN2, TCTN3, TDP1, TDP2, TECPR2, TECR, TELO2, TENM2, TET1, TET3, TFG, TG, TGFBR1, TGFBR2, TGIF1, TGM3, TH, THG1L, THOC2, THOC6, THRA, THRB, THSD7A, THUMPD1, TIMM50, TIMM8A, TKT, TLE1, TLK2, TM2D3, TM4SF19, TM4SF20, TMCO1, TMED7-TICAM2, TMEM106B, TMEM107, TMEM132D, TMEM135, TMEM138, TMEM147, TMEM165, TMEM216, TMEM222, TMEM231, TMEM237, TMEM240, TMEM260, TMEM67, TMEM70, TMEM87B, TMEM92, TMEM94, TMTC3, TNIK, TNKS, TNN, TNPO2, TNPO3, TNR, TNRC6B, TNS3, TOE1, TOP2B, TOP3A, TOP3B, TP53, TP53TG5, TPI1, TPO, TPP1, TRAF7, TRAIP, TRAP1, TRAPPC10, TRAPPC11, TRAPPC12, TRAPPC2L, TRAPPC6B, TRAPPC9, TRERF1, TREX1, TRIM17, TRIM32, TRIM36, TRIM37, TRIM47, TRIM8, TRIO, TRIP12, TRIP4, TRIT1, TRMT1, TRMT10A, TRMT10C, TRPM6, TRPS1, TRRAP, TSC1, TSC2, TSEN15, TSEN2, TSEN34, TSEN54, TSFM, TSHB, TSHZ3, TSPAN18, TSPAN7, TTC1, TTC19, TTC28, TTC5, TTC8, TTI1, TTI2, TTN, TUB, TUBA1A, TUBA3E, TUBA8, TUBAL3, TUBB, TUBB2A, TUBB2B, TUBB3, TUBB4A, TUBG1, TUBGCP2, TUBGCP4, TUBGCP6, TUSC3, TUT1, TWIST1, TXNRD2, U2AF2, UBA5, UBA7, UBE2A, UBE2H, UBE2J2, UBE3A, UBE3B, UBE3C, UBE4A, UBN2, UBQLN1, UBR1, UBR4, UBR7, UBTD2, UBTF, UFC1, UFM1, ULK2, UMPS, UNC13A, UNC45A, UNC45B, UNC80, UPB1, UPF1, UPF3B, UQCRQ, UROC1, USP15, USP2, USP27X, USP44, USP7, USP9X, VAC14, VAMP4, VARS1, VARS2, VAX1, VCP, VLDLR, VMA12, VMA22, VPS11, VPS13B, VPS35, VPS36, VPS37A, VPS4A, VPS53, VRK1, VWA3B, WAC, WARS2, WASF1, WASHC4, WASHC5, WDFY3, WDPCP, WDR13, WDR26, WDR35, WDR4, WDR45, WDR45B, WDR5, WDR62, WDR73, WDR81, WDR93, WFDC1, WFS1, WIPI2, WNT1, WT1, WWOX, WWP2, XIRP1, XPA, XPNPEP2, XPOT, XRCC4, XRRA1, XYLT2, YARS1, YME1L1, YTHDF1, YWHAG, YWHAZ, YY1, YY1AP1, ZBTB11, ZBTB16, ZBTB18, ZBTB20, ZBTB40, ZC3H14, ZC3H4, ZC4H2, ZCCHC8, ZDHHC15, ZDHHC9, ZEB2, ZFAND2B, ZFAT, ZFHX4, ZFYVE26, ZIC2, ZMYM3, ZMYM5, ZMYM6, ZMYND11, ZNF148, ZNF292, ZNF335, ZNF41, ZNF420, ZNF423, ZNF526, ZNF528, ZNF589, ZNF592, ZNF599, ZNF668, ZNF711, ZNF713, ZNF804A, ZNF81, ZPR1, ZSCAN25, ZSWIM6, ZSWIM8
